Paper: PMC12756038
Source: Rummagene, which extracts columns of genes from supplementary tables. Genes are given as human symbols even where the study used another organism, and not in the table's order.

Column: mmc1.docx-0-Antibody
Genes (13): GAPDH, SMTN, KRT7, MRC1, CD63, SMN1, MPO, FBLIM1, SUSD2, CNN1, CALD1, TSG101, CD86

Column: mmc1.docx-1-Gene; mmc1.docx-1-Forward_primer_sequence
Genes (12): IL10, LAMA2, GPX3, PAEP, NANOG, IL6, IGFBP1, FOXO1, HOXA10, PRL, MSX1, POU5F1
